Paper: PMC7910921
Gene lists read by software from the paper's tables and supplementary files (Rummagene). Names were converted to human gene symbols, whatever the organism studied; row order is not kept.

Column: pharmaceutics-13-00138.nxml--Formulation_Code; pharmaceutics-13-00138.nxml--Figure
Caption: that the release of SIM from different gel formulations followed the Higuchi diffusion model (**Table 5**)  Kinetic analysis of SIM-loaded niosomal gelZeroF1F2F3F4F5F6F7F8F9
Genes (7): F5 F9 F2 F7 F8 F3 ATP5PF
